Paper: PMC8962159
Gene lists read by software from the paper's tables and supplementary files (Rummagene). Names were converted to human gene symbols, whatever the organism studied; row order is not kept.

Column: 13046_2022_2332_MOESM2_ESM.xlsx-Sheet1-APOBEC1
Caption: user-definable criteria: low-complexity and repeats and segmental duplications were filtered out; quality score ≥ **2**  Additional file 2
Genes (34): FANCM, APOBEC3B, FANCF, PRKDC, APOBEC3F, FANCD2, BARD1, RAD54L, MLH1, ATR, RB1, CHEK1, MACROH2A1, FANCA, POLE4, FANCC, APOBEC4, APOBEC3A, RPA1, APOBEC3G, POLE, LIG3, RAD17, APOBEC3C, H2AX, RAD51, APOBEC3D, CHEK2, CARM1, RAD51C, BRIP1, APOBEC2, APOBEC3H, POLD1
